Source: Rummagene, which extracts columns of genes from supplementary tables. Genes are given as human symbols even where the study used another organism, and not in the table's order.

Genes (9): ASCL1 EMX1 GAPDH ISL1 LHX8 MEIS2 NKX2-1 PAX6 SHH
Column: elife-37382-supp1.docx-2-Human_gene
Caption: co-culture with rodent cortical glial/excitatory neurons after fluorescence-activated cell sorting (FACS) (as listed in **Supplementary file 1**)  Supplementary Table 1: Summary of PV and SST neurons deriverd from hPSCs.Supplementary Table 2: Antibodies used in this study.Supplementary Table 3: Primers used in this study.Supplementary Table 4: Mycoplasma contamination testing of cell lines

Paper: PMC6181563
